Paper: PMC8190392
Source: Rummagene, which extracts columns of genes from supplementary tables. Genes are given as human symbols even where the study used another organism, and not in the table's order.

Column: fimmu-12-667690.nxml--MCC; fimmu-12-667690.nxml--MNC; fimmu-12-667690.nxml--EPC
Caption: that 11 TFs may regulate the expression of these genes ( Figure 9A and **Table 3**)  Key transcriptional factors (TFs) of hub genesRELANFKB1IRF1NFKBIARELSPI1HDAC1STAT1STAT3SP1JUN
Genes (20): BCL2A1 C1QB CCL5 CD48 CD53 CSF2RB CXCL2 CYTIP FYB1 GPR183 IL1RN IRF8 LCP2 LYN MMP9 NCF2 PLEK PTPRC RAC2 TLR2

Column: fimmu-12-667690.nxml--Degree
Caption: that 11 TFs may regulate the expression of these genes ( Figure 9A and **Table 3**)  Key transcriptional factors (TFs) of hub genesRELANFKB1IRF1NFKBIARELSPI1HDAC1STAT1STAT3SP1JUN
Genes (20): BCL2A1 C1QB CCL5 CD48 CD53 CSF2RB CXCL2 FYB1 GPR183 IL1RN IL7R IRF8 LCP2 LYN MMP9 NCF2 PLEK PTPRC RAC2 TLR2

Column: fimmu-12-667690.nxml--Closeness; fimmu-12-667690.nxml--Radiality
Caption: that 11 TFs may regulate the expression of these genes ( Figure 9A and **Table 3**)  Key transcriptional factors (TFs) of hub genesRELANFKB1IRF1NFKBIARELSPI1HDAC1STAT1STAT3SP1JUN
Genes (20): BCL2A1 C1QB CCL5 CD48 CD53 CSF2RB CXCL2 FYB1 GPR183 IL1RN IRF8 LCP2 LYN MMP9 NCF2 PLAUR PLEK PTPRC RAC2 TLR2

Column: fimmu-12-667690.nxml--Stress
Caption: that 11 TFs may regulate the expression of these genes ( Figure 9A and **Table 3**)  Key transcriptional factors (TFs) of hub genesRELANFKB1IRF1NFKBIARELSPI1HDAC1STAT1STAT3SP1JUN
Genes (20): BCL2A1 C1QB CCL5 CD53 CSF2RB FYB1 IL1RN IRF8 JAK3 LCP2 LYN MMP12 MMP9 NCF2 PLAUR PLEK PTPRC RAC2 SERPINA1 TLR2

Column: fimmu-12-667690.nxml--Gene_symbol
Caption: that 11 TFs may regulate the expression of these genes ( Figure 9A and **Table 3**)  Key transcriptional factors (TFs) of hub genesRELANFKB1IRF1NFKBIARELSPI1HDAC1STAT1STAT3SP1JUN
Genes (16): BCL2A1 C1QB CCL5 CD53 CSF2RB FYB1 IL1RN IRF8 LCP2 LYN MMP9 NCF2 PLEK PTPRC RAC2 TLR2

Column: fimmu-12-667690.nxml--Key_TFs
Caption: that 11 TFs may regulate the expression of these genes ( Figure 9A and **Table 3**)  Key transcriptional factors (TFs) of hub genesRELANFKB1IRF1NFKBIARELSPI1HDAC1STAT1STAT3SP1JUN
Genes (11): HDAC1 IRF1 JUN NFKB1 NFKBIA REL RELA SP1 SPI1 STAT1 STAT3

Column: Table_1.docx-0-Gene_symbol
Caption: common DEGs were obtained ( Figure 2C ). Subsequently, we obtained 94 DEGs ( **Table S1**)  The details of the common DEGs  Click here for additional data file
Genes (93): ABCG1 ACADL ACP5 ADAMDEC1 ADAP2 AMPD3 ANGPTL1 ATP1A2 BCL2A1 BTC C1QB C3orf70 CAB39L CALHM6 CARD10 CARD16 CASQ2 CCDC146 CCL18 CCL5 CCL8 CD36 CD48 CD53 CD83 CEMIP CHI3L2 CLEC5A CNTN4 COXFA4L3 CSF2RB CTSB CTSC CXCL2 CYTIP DENND2D DOK3 F11R FABP5 FAM20A FAT3 FIBIN FPR3 FYB1 GALNT6 GPR183 HK2 IL1RN IL7R IRF8 ITGA4 JAK3 KCNMA1 KYNU LCP2 LYN MMP12 MMP9 MS4A7 MYOCD NCF2 NEXN NPL NTN1 PAG1 PCLAF PDE4DIP PLAUR PLEK POU2AF1 PPP1R1A PRUNE2 PTPRC PYCARD RAC2 RALA RBP4 RGS1 RRM2 SBSPON SCUBE3 SEL1L3 SERPINA1 SH3BGR SLAMF8 SLC16A10 SLC2A5 SNX10 SOCS3 ST8SIA4 TLR2 TPH1 ZEB1
